Source: Rummagene, which extracts columns of genes from supplementary tables. Genes are given as human symbols even where the study used another organism, and not in the table's order.

Genes (8): PLA2G10, PLA2G1B, PLA2G2A, PLA2G2D, PLA2G2E, PLA2G2F, PLA2G3, PLA2G5
Column: main.nxml--Human_sPLA
Caption: diseases and their relationships with phenotypes seen in sPLA2 gene-manipulated mice are summarized in **Table 1**  Possible Linkages Between sPLA2s and Diseases in Humans and Relevant Phenotypes in sPLA2 Knockout/Transgenic MicePLA2G1BPLA2G2APLA2G2DPLA2G2EPLA2G2FPLA2G3PLA2G5PLA2G10

Paper: PMC7112020
